Paper: PMC12085655
Source: Rummagene, which extracts columns of genes from supplementary tables. Genes are given as human symbols even where the study used another organism, and not in the table's order.

Column: 41467_2025_59865_MOESM5_ESM.xlsx-T_NK_DEG-Supplementary_Data_3_Signature_Marker_Genes_for_T_and_NK_Cell_Subpopulations
Genes (1679): CLEC2D, ID3, ZC3H7A, NFAT5, DUSP16, APLP2, HSD17B10, REXO2, HNRNPA1, TNFAIP8, MRPL27, SNRPB, LPXN, CTSD, RPL19, SEC13, H2AX, TAF15, IL2RB, MRPL4, ATP5MK, CTNNB1, SRP14, TMEM167A, CDK1, RER1, MRPS12, NDUFB2, CENPU, EIF4B, SATB1, CCND3, CAPG, COX7B, COX16, PRDX4, MACROH2A1, TGFB1, DRAP1, SERPINB9, RPL36, SF3B1, MCTS1, HNRNPA2B1, RPL34, LSP1, DNAJB1, ELF1, POMP, SRSF5, OSTF1, RBM4, TNFRSF4, ARID4B, UFM1, ATRX, WASF2, PRF1, BTG2, NDUFB7, NAA10, RHOC, VDAC2, PLIN2, STXBP2, RPS9, SLC3A2, MRPL41, UBE2L6, FAM177A1, COXFA4, RGS2, TRAPPC4, PBXIP1, NUDT21, PTPRCAP, ITGB3BP, PSMD12, DUSP21, TMEM256, RPL14, BST2, ACADVL, PRDX6, HNRNPR, NUCKS1, SUCLG1, RPL39, WDR1, HNRNPUL2, BCAP31, HNRNPK, CTSB, EIF4E2, SNU13, NSD3, CANX, ACP5, KHDRBS1, POLR2E, MAF, RGS22, NAP1L4, ATP5MG, GNG4, BBLN, IFITM3, GGCT, MRPL17, HTATSF1, SRSF9, NGFR, ISCU, KMT2A, JAK1, COPS3, CYTIP, EIF3J, HNRNPD, ZCRB1, CD27, HSPA8, ALYREF, RPS19, RAB11A, PWP1, ATP5PB, TSC22D3, MIS18BP1, MRPL14, COX6B1, SLC2A3, TRIM69, KRT14, IL7R, JUNB, ATOX1, TRAPPC5, HIF1A, HINT2, HNRNPA3, HSPH1, ADH5, EFHD2, ZMAT2, CLIC1, PHLDA1, SERBP1, ANAPC15, ATP5MJ, CUL9, IFT25, VBP1, CLNS1A, MZT1, TUBB4B, LSM5, TNFRSF25, TRAF3IP3, CARD16, BPTF, RPN2, SOX4, OTUD5, TK1, MRPS24, ECI1, SNRPC, SNRPA1, ANXA1, ARL6IP1, TFDP1, UXS1, PSMB2, TUBA1B, PFN1, ANKRD11, ANXA2, CASK, HLA-DQA1, PAFAH1B3, EEF1B2, NDFIP1, KRT6A, PPP2R5C, COMMD6, RANBP1, CSNK1A1, AHI1, BAX, UBA52, ANKRD12, ATAD2, CEP55, S100A2, SHMT2, SMS, ATP5ME, SAMHD1, DDOST, PPP1R7, GMFG, ALDOA, G3BP2, SLC25A11, SSBP1, RPLP1, HNRNPF, PPP1R2, PRDX5, TYMS, RPL27A, ERH, PTPRC, SELPLG, ASF1B, RPS4X, NICOL1, ACTN4, GZMB, CUTA, CCNB2, RBM3, UBE2L3, SLC25A31, TOMM7, ATP5MGL, S100A4, DDHD1, DPM2, ARPC5, FOXN3, ADI1, RAB5IF, PHTF2, CBLB, NOP9, RPS25, SIT1, HSPB1, RPL26, COX20, LMBRD1, METRNL, ID2, SOD2, NCAPG2, LAGE3, CCDC124, ARID5B, RPS26, PDCL3, IL1R1, MRPL11, CSK, ENTPD1, ARL6IP5, S100A8, SGMS2, ECHS1, TMED9, HSP90B1, RPL23A, BTF3, TXN2, RBBP7, BOLA3, SMC2, SPCS2, WSB1, ARL6IP4, RPL21, EPSTI1, PRC1, PSMC1, MRPL51, PCNA, NDUFA7, MRPS16, TMSB4X, HLA-DRB1, TAX1BP1, TFRC, UBE2I, CD7, AIP, ATP5MC3, RNF213, PGLS, CEBPB, NRBP1, CD5, OASL, NFKBIA, SEPTIN1, TPRKB, CD3D, CKS2, TM9SF2, PRDM2, PHB2, PAK2, VIM, SMC3, JPT1, NOP10, SRGN, GIMAP4, RPS2, ATP5MC1, UQCRFS1, MEAF6, MAT2B, FKBP4, RGS21, C11orf98, ITM2A, CST3, SUPT16H, TYMP, SAMSN1, LCP2, CKAP2, TM2D3, PPP1CB, RASSF5, SRSF1, JUN, UQCC2, MICOS13, TOX, MCM6, LDHB, ASXL1, STK17B, AIMP1, TIMM17A, COMT, ETS1, SRSF3, SELP, IFNAR2, PSMC5, PSMA3, COX6C, AKIRIN2, ICOS, WDR12, TOMM6, IL21R, UBE2V1, MIIP, GPX4, NENF, GPR183, HSPA5, CD79B, RPP21, TPM4, RPL12, EMD, SLIRP, LDLRAD4, NR3C1, PAXX, MAGEH1, CIAO2B, SRSF10, GBP5, PSMD11, C12orf75, NDUFA2, DNMT1, EIF3L, PTGES3, REL, STAT4, APEX1, LMNB1, CENPN, CD2, INPP5F, FOSB, TNFRSF9, VASP, RAB8B, CASP1, PTPN22, PAICS, LMAN1, CNIH1, TNKS2, EIF2S1, PSMC3, BIRC3, GRAMD1A, RAD21, DUSP22, STK17A, H1-10, HNRNPC, COTL1, ARPC2, PTTG1, IGFLR1, EID1, CCR7, BRK1, CLIC3, AURKAIP1, GLO1, HSP90AA1, PGP, SURF4, THOC3, CRADD, BACC1, HSP90AB1, ATP13A3, OTULIN, SPCS1, F5, DUSP2, PSMC4, EDF1, SEC14L1, OLA1, MRPL37, MDH1, PPIH, CARHSP1, PFDN5, MSN, IRF9, EEF2, PPP1CA, ATP5F1D, HMGB2, PRDX3, EIF3D, ANKRD10, IKZF1, PIK3IP1, PRKAR1A, CD63, CENPH, UGP2, GRHPR, CD81, MYADM, CALM3, NKG7, RNASEK, PDIA3, RRM1, NDUFS8, TCF7, CXCL13, SNRPD2, BZW1, PKM, TXNIP, UBE2S, MPC2, GYPC, HINT1, MVP, LAT, CAST, SRA1, G3BP1, NDUFS3, STX11, NDUFV1, RGS1, ARPP19, SLC7A5, CORO1B, FTL, CD44, CCDC167, ADGRE5, H3-3B, AURKB, HMGB1, HLA-F, DNAJB11, IL2RA, RAB11FIP1, RFTN1, MYCBP2, CD247, SRP9, TMEM219, FBXO10, HMGA1, PDCD1, RPS6, IL6ST, COMMD1, EIF3I, CAPZA2, PSMA7, MRPL20, RNF145, VDR, NOP58, SFT2D1, RPL13A, CCL20, USP1, SH2D2A, MPDU1, MKI67, IFITM1, TIMCC, EIF4E, CXCR4, TPP1, DYNC2I2, FOSL2, NDUFC2, TMPO, RNH1, HIGD1A, SYNGR2, PTPN1, GLRX, JAML, ARHGDIA, MRPL16, RPS15A, AKR7A2, YEATS4, RPS27, POLR2G, PPP1R11, DHFR, VSIR, NFKB1, BAZ1B, GCNT1, NDUFB10, CD53, RBM38, ORMDL2, TADA3, PSMC2, PSMD6, HDAC2, ACTG1, SOD1, RPLP2, AP2M1, NAA20, PMAIP1, MAP1LC3A, NUCLEOLIN, CCNDBP1, CDCA4, FOXO1, FCER1G, H2AZ1, COX17, TRAF1, MALT1, RPS13, PTMS, HTATIP2, SNRNP70, PSMB3, RPS29, RPL11, SNRNP40, GNAS, CD52, FOXP3, AUP1, KLF2, DUSP23, FAU, UBE2N, ANXA5, PSMA6, HLA-A, AVEN, GK2, SIAH2, FAM107B, SRRM2, DAD1, UBC, SELL, PSMB8, PRR13, ZNF292, SARAF, PPP1CC, CCR6, NR4A2, FIBP, ODC1, GALM, EZR, PSMD1, GATA3, MZT2B, PSMD8, NUDCD2, TIGIT, SELENOH, AHR, IFI27L2, ITM2C, NAP1L1, RHOF, COA3, UBE2M, HLA-DRA, RGS11, PNRC1, MTCH2, HLA-DQB1, FAS, SCAF11, SNRPE, AHNAK, STARD7, CAPZB, FBL, ANAPC16, LCP1, ITGB1BP1, EIF2S2, RPL4, ARF1, LIMA1, PRDM1, DNAJA1, CDK2AP2, EIF4H, ACP1, CENPF, FUS, APRT, ITGB3, AKR1A1, GDI2, NOP53, RPS14, FLNA, ZEB2, HDAC7, PSMA2, RNASET2, WDR83OS, NDUFA12, DNAJC15, PKMYT1, C1orf35, COMMD3, UBE2V2, PARP1, CCNL1, EIF4A2, NDUFA13, FTH1, ELAVL1, PSME1, TSHZ2, RPL9, MLF2, TALDO1, HCLS1, PRDX2, SEC61G, SELENOT, VDAC3, CCND2, CKLF, ZBTB32, SAT1, PSMA5, IDH2, ITGAV, SH2D1A, SLC38A2, CD8A, PPP4R2, TANK, MYBL2, LSM6, MXD4, RAP1B, RALY, VOPP1, GNLY, TAGLN2, RRM2, ABI1, NDUFB8, BTG1, SELENOF, SIRPG, KIF20B, CDKN3, KLRB1, MDH2, GSTP1, CYB5B, IL1R2, UBA2, NACA, LYPLA2, PDIA6, HNRNPL, SLC25A3, TUBA1A, SLBP, TSPYL2, TMBIM4, POLR2K, MRPL52, DTYMK, CD6, NUDT1, CLPP, SF3B4, HSPA1B, ISG20, TRAT1, SLC25A51, SLC25A32, IER2, GRSF1, PHPT1, GTSE1, SNRPB2, CDK4, PPP2R1A, RPSA2, CR2, BCL2A1, HNRNPAB, CENPK, ICAM3, PPP1R18, GTF2A2, MRPS15, ILF3, TNFRSF14, PEBP1, GLRX5, UQCRH, HMGN1, YWHAQ, CHCHD5, CMTM6, HCST, TAGAP, UBB, TLN1, RPS27A, HNRNPM, STAT3, FKBP8, TMEM258, CHCHD2, ATP5PF, KRT5, LBH, CTSZ, RBPJ, CD3G, SEC11C, GNB2, COMMD7, CLEC2B, PSMB7, LGALS1, AGFG1, LSM7, NDUFS7, FAM174C, PERP, CLK1, TSPAN5, CD99, DBI, EIF4G2, PSMB11, TYROBP, SAMM50, UQCRQ, CD48, BATF, UCP2, SSRP1, PTBP1, NDUFB4, SQSTM1, SNX9, C1QBP, RPL8, CCT4, EVL, ATP5F1E, TMBIM6, SLFN5, RRP7A, RHOH, TNFRSF18, CMTM7, STOML2, BCL2L1, RSRP1, ESD, RPL26L1, PUF60, JUND, SUB1, CHST11, CIMAP1B, GZMH, SLAMF1, RGS10, SRP72, SYNCRIP, SEPTIN6, TMEM70, LTA, GSPT1, PDCD5, CYBC1, RPSA, CDC37, SMARCA2, TNIP1, GPX1, TMEM243, PPP2CA, RPS3, TPGS2, CTSC, RPL22L1, ITGA2B, HAT1, STING1, LIMD2, CACYBP, EEF1G, RPL41, NAXE, YPEL5, ZWINT, HOPX, UQCRC1, SLC16A3, MIEN1, GADD45G, CD200, IGFBP4, GEM, PTMA, LAT2, RHBDD2, EIF4A1, MRPL13, PPP1R15A, PIN1, CCT6A, ZC3H12D, PCBD1, EIF4EBP1, TMEM14A, KRT17, USP15, SH3BGRL3, UQCRB, EIF5A, RAB10, ELOB, CLSPN, MRPL12, ADRM1, PRNP, MAP2K3, CKS1B, ATP5MF, HMGN2, ZFAND5, GLUD1, DUSP12, FEN1, DUSP11, RPS28, BCL2, CHURC1, TMEM14C, RPL6, XCL2, TOP2A, MCM3, TBCB, MAF1, PTGER4, TMSB10, PTPN6, SQOR, NAMPT, LYST, CTSW, GZMA, LFNG, OCIAD2, TRIM22, TPX2, CD82, GLCCI1, NUSAP1, SDC4, ATP5F1C, IFI6, FKBP5, RPL35, SRSF7, OSTC, RELB, PIP4K2A, MYL6, PPIF, EXOSC8, TUFM, RORA, SET, NIBAN1, PHACTR2, MDFIC, EIF1B, WARS1, POLD2, RPL38, CNN2, LAPTM4A, RPL31, CCT5, RPL7A, HELLS, YIF1A, SNRNP25, NELFE, DBNL, POLD4, ENSA, HM13, TNFAIP3, NCF4, B3GNT2, DDX21, DAZAP2, NDUFB3, POU2F2, WDR13, CLTB, ATP5F1A, LAMTOR5, KCNN4, CCR8, TPT1, SYNE2, SNRPG, IMMT, XRCC5, MT2A, PSME2, PSMD3, CSNK2B, CFLAR, COPS9, EBP, YWHAH, ANXA7, H2AZ2, SDHC, COX8A, BLOC1S1, DR1, PDE4D, NDUFA11, PSMD13, IER3, PRELID1, APBB1IP, VAMP8, HPRT1, KLRD1, PSMD2, DOK2, HLA-DPB1, RPS17, RAC2, NFKB2, MATK, TTC39C, PSMF1, CNOT6L, PTP4A3, PSMD14, C17orf75, KIF22, TMEM208, SERTAD1, LAPTM5, ITGB2, NDUFA6, IL10RA, VCP, EIF5A2, CNPY2, KLF6, BHLHE40, RPS12, RNASEH2C, LGALS12, RPS15, ATP5F1B, NUDC, GNA15, HEBP2, MCM5, CCNB1, PHF11, POP7, GPR65, KXD1, CCL3, NHP2, PCED1B, ZNRF1, OAS1, SDF4, CLDND1, RPL35A, TNFRSF1B, RGS12, PSMB1, TBCA, CD28, ATP5IF1, RPS10, ELOVL5, YBX1, HDGF, ANP32E, GZMK, CHMP2A, APOBEC3G, DDX39A, EIF1, GNAI2, CBR1, HSPE1, VMA21, RTKN2, STK4, PPP1R14B, MBP, TXN, STAT1, LRRC59, NSF, ITGAE, ADSL, CEBPD, DUT, HMGB3, NAA38, RPS3A, PSMD7, CDT1, UBE2B, RPL36A, POLR2I, TMC6, PA2G4, GLS, ATP1B3, PIK3R1, AREG, SGMS1, ATP6V1G1, ZNF706, BIRC5, GTF2B, LSM2, ARID5A, NASP, YIPF3, BANF1, SEC61B, MRPS34, DEF6, STK24, WTAP, SLA, EPC1, LEPROTL1, ASPM, TAF10, TENT5C, SCAND1, HADHB, GMNN, SAP18, ELOC, MAD2L1, TRAF3, HSPD1, ATP5PO, CYBA, PCLAF, LY75, SNRPD3, RPL15, CDKN1B, DNPH1, COX6A1, SPSB3, NDUFS4, ATP5PD, H2AJ, RGCC, HLA-DPA1, DEK, PRDX1, GK, RAB2A, TGIF1, IFITM2, C12orf57, RPL37, CHST12, SMC4, IL18R1, SAR1B, CD59, TMEM106C, TIMM13, SIVA1, TUBB1, SFXN1, ATP6V0C, NDUFB1, RSL24D1, FKBP1A, CDC42, CALR, RPL13, RCSD1, TMEM123, ATP6V0E1, VRK1, SSR3, RNASEH2A, WDR11, NDUFC1, STAM, BRD2, CD69, NEDD9, FMNL1, CDC20, MX1, KLRC1, RPL5, RPL3, GABARAP, CYC1, DNAJA2, EZH2, LTAP1, IL2RG, RNF187, PTPRJ, CHN1, CDV3, EIF3E, DNAJC9, ZBTB38, ETFB, METTL8, EML2, ZFP36, NPM1, TUBB, SERPINB1, DUSP10, TOB1, SKAP1, SEC11A, CD55, ZFP36L2, TXNDC17, POLR3K, FABP5, RPS16, FDPS, LSM4, GHITM, RUNX3, ISG15, SH3BGRL, RAB33A, PPM1G, SNX5, PDCD4, RILPL2, SRSF2, BUB3, NDUFAB1, PHB1, THADA, H3-3A, CTLA4, UQCR10, RPL27, ACTB, GNB1, UCHL5, CMC1, LAMTOR2, DLD, H1-2, TSPO, CHCHD1, SOCS1, CD74, PSMA4, ACAT2, MICOS10, YWHAB, PPIA, CRIP1, ARPC4, CLTA, CCT2, RFC4, CD8B2, CENPM, CCNI, DECR1, RHEB, LITAF, NDFIP2, ANXA13, LY6E, POLR2H, RAN, FAM111A, RNASEH2B, ETFA, MAD2L2, GRN, COX5A, GZMM, ACOT7, SELENOK, GLRX3, ZDHHC12, RPL10, CENPW, KDM6B, NDUFB9, RHOG, COX7A2, NDUFB6, CCNA2, ANP32B, BTG3, RPS18, ACTL6A, NT5C, MRPL40, RPL37A, PTK2, STMN1, EEF1D, LMNA, HAVCR2, HADH, DCXR, SERP1, SLC25A39, CORO1A, TBC1D4, CCL4, TLE5, EIF6, SNX17, RPL30, PARK7, RPA3, PDCD11, TPM3, TRIM28, NMB, TUBA4A, LCK, ZC3H12A, ICA1, RPL23, IDS, SUZ12, EEF1E1, DERL1, TMEM160, MCL1, NUDT4, EBI3, SLC75A1, TCP1, UBE2T, TMEM35B, GPI, PRDM11, MIF, PPA1, SDCBP, GNG2, TOP1, DCTPP1, TAP1, HNRNPDL, RPS20, NCK2, CISD3, RPS7, ANP32A, SMCHD1, XCL1, TACC3, UQCRC2, PMVK, PSMD4, RABAC1, COPZ1, TIMM10, TRIR, YPEL3, KIFC1, S100A10, MEA1, POLE3, DDX3X, HLA-DMA, CST7, AP2S1, DUSP4, UBALD2, HNRNPLL, NABP2, DDX17, PSMG2, SOCS3, P4HB, DNAJB6, SNF8, MRPL42, MYDGF, LAP3, SMC1A, SUMO2, LRP10, DDIT4, SUN2, MYO1G, SPATS2L, EIF4A3, IKZF2, REEP5, COA4, SNRPD1, MCM7, STIP1, HSBP1, DHRS7, NR4A1, DYNLRB1, IMPDH2, RNF114, IFRD1, PSMB6, RAC1, NINJ1, CDC42SE1, CBX5, ICAM2, CDKN1A, RUVBL2, ARPC1B, HERPUD1, VPS29, PABPC1, PDAP1, RPL22, SEPTIN2, RTRAF, NME3, COMMD4, SNRPA, TRA2B, FYB1, ARF6, LAYN, WIPF1, EVI2B, OTUB1, YWHAE, GINS2, IRF1, LIMS1, ARF5, FKBP3, MZT2A, TMCO1, NOL7, GUK1, NME1, NINJ2, SPOCK2, IFI27, CELF2, MRPL3, KLRC2, RAB27A, CYCS, SUMO3, TNF, NUTF2, H1-4, AK2, ZFP36L1, COX5B, LDHA, MPG, PSMB9, FOS, TNIK, MAGOHB, SMARCB1, DSTN, LAIR2, FCMR, HSPA1A, CFL1, FXYD5, XBP1, RPL28, RPS23, TOMM5, ACOT9, PIM3, GAPDH, TIMP1, GADD45A, SLC25A52, FERMT3, SYTL3, SMAP2, SSNA1, PRKDC, MICAL2, GADD45B, CXCR6, MRPL22, HRAS, PPP4C, CITED2, UBE2C, SFN, PLP2, POLR2L, LAG3, ANXA6, NONO, GRB2, RPS11, NCOA3, DYNC1I2, ITPA, NCOR2, SF3B6, SRM, DAZAP1, RPS21, HLA-B, MSI2, EML4, NME2, HNRNPU, ST13, XPO1, KPNB1, SEPTIN7, TUBA1C, GTF3C6, CD9, PSMB5, IL12RB1, TAB2, H4C3, CTSA, DCTN3, SEM1, LSM3, TIMM8B, AHCY, ENY2, CDC123, DENR, RPL29, SKIL, CREM, PGAM1, TXNL4A, PSMD9, CD22, ANAPC11, PSMB10, CCT7, IER3IP1, ARPC5L, S100A6, ACTR3, CCT8, MAZ, IL32, MT1E, NPDC1, RNF19A, NDUFS6, NUDT5, MBD2, ATP5MC2, TNKS, NDUFAF3, EMP3, CD8B, CCL5, CCL4L2, SLC25A5, PFDN2, SESN3, DYNLL1, CBX3, RPL17, ARHGDIB, RPS8, RPLP0, YIF1B, RAP1A, PRMT1, COX7A2L, SMDT1, LTB, EBNA1BP2, PLAAT4, GSTO1, CD58, MRPL21, RAD23A, ITK, NFE2L2, COPE, SRI, VDAC1, LASP1, RPL7, PREX1, RBBP4, CCNI2, MRPL33, ACAA1, MT1X, CENPX, TMED10, PGK1, MTHFD2, PIGC, DUSP5, EEF1A1, SHISA5, TKT, PHF19, BCL3, S100A11, HMGN3, SNRPF, EIF3M, NDUFV2, PELI1, SKA2, PIGQ, MRPL43, BCAS2, GPAA1, LGALS3, RPL10A, RHOA, SF1, RACK1, CSRNP1, PSIP1, PIM2, GBP2, ZNF331, RBM17, CD72, B2M, ARF4, CXCR3, TRAPPC3, ECH1, RPS27L, ENO1, SFPQ, RPL32, CIRBP, RAB7A, CD83, RAB11B, SDF2L1, UBE2D2, KPNA2, RPL18A, ILF2, CALM2, MPHOSPH8, GIMAP7, TCEA1, GRINA, SELENOW, TNIP2, GADD45GIP1, CCT3, SLA2, SCAMP2, DUSP1, MRPS6, NFKBIZ, RPS5, TPI1, TPR, PGM2L1, RTN3, RBX1, RPS4Y1, NDUFB11, PPIB, RPL18, MLEC, CD96, XRCC6, CAP1, MRPL28, ILK, PSMA1, SAE1, LAPTM4B, ALOX5AP, CD4, PDCD6, ABRACL, ANXA11, ROMO1, HLA-DRB5, GNG5, ADK, LYPLA1
